Paper: PMC11568293 (part 4 of 4)
Gene lists read by software from the paper's tables and supplementary files (Rummagene). Names were converted to human gene symbols, whatever the organism studied; row order is not kept.

Column: 41598_2024_76573_MOESM1_ESM.xlsx-S11-Unnamed_7; 41598_2024_76573_MOESM1_ESM.xlsx-S12-Unnamed_4
Genes (2034): TRIM37, FMO5, IL18, ARL4D, PARL, ARPC4, RIBC2, KHDRBS1, GTSE1, PDCD2, TSGA10, CENPC, INPP4A, ELF3, STX17, TMEM25, C1QTNF6, LETM1, UHMK1, MAP3K12, GRIA4, RNF213, EDN3, BNIP3L, ONECUT3, DNAH2, MLXIP, UROC1, PLA2G2F, SLC4A9, FXR1, SLC35F2, RBM15B, SH2B1, ARSA, CEPT1, AMMECR1L, KLF13, EEFSEC, XRN2, RABL6, ASH1L, TMEM243, UBTF, PIGG, TMEM100, HIBCH, MTMR9, TFCP2L1, CACNG4, NOP56, ALDH1A3, RXFP2, DCAF6, KREMEN2, FCGR3A, ENKD1, POLR3GL, FILIP1, SEMA3D, JAK2, PDXP, SYT2, CENPL, HDAC10, CALY, PLA2G10, PPP2R3A, UGT2B7, SKA1, SH2D5, SPINK13, CASKIN1, TMEM62, FAF1, TRAF2, TPPP, UBOX5, CFH, POMT1, CHAMP1, NDEL1, AADACL3, RPP25, ADAM29, HHIP, FSTL3, CDH15, APBB3, HPSE, ADAM2, TCERG1, CKMT2, CETN1, ITGB3, CBARP, LRRC43, NDUFB3, CHKB, SLC2A4, ARHGEF11, MAPK6, ALDH1L1, SDF4, ERF, NSMF, KIAA1143, AS3MT, PBX1, DOC2A, H2AZ1, ABCG2, MBOAT2, MYZAP, EHMT1, BRD9, ZNF526, ADAT3, PGP, RANGRF, SLC39A10, CRB1, KDM6B, TM2D2, RANBP2, ZCCHC8, PLEKHA2, BOLA1, LEKR1, MICU1, ANKRD29, IQCC, KLHL9, EML5, PLA2G2C, MYL1, ADAMTS7, VWA5B2, SAG, COL19A1, IL1R1, SLC5A3, AKAP8L, RUSC1, PFAS, MED9, DMRT2, ATG9B, TSLIG3B, MYO9A, B3GALT6, GOLGA2, MCM2, RFTN2, SNN, NFKB2, RPL13A, TMEM95, KRT2, AHI1, ERAL1, MALL, KHDRBS2, PRKCZ, GPC5, TC2N, CCDC150, WDR18, HP1BP3, MINPP1, AIG1, PCED1A, GPR152, SYCP1, RPS15, TMC2, EXOC8, PF4, PLPP1, RASGRP1, TSEN34, UBE3A, THAP2, N4BP2L2, IFI44, CALCB, BCLAF1, PTPN2, KPNB1, FAM20C, ECI1, POC1A, FCGR1A, PSIP1, PIGY, PRPF6, YPEL3, EHD1, HSF1, PHF23, ANKS1B, KISS1R, GJA3, RDH10, PLCD4, CEP78, BMP2, DDX43, LHFPL4, CD151, DCDC2B, FAM167B, RAB3B, TMPRSS12, NKX2-6, IL2, STARD13, MPI, DGKD, ZRANB1, LACTB2, MORC3, PIGN, VTI1A, PARP9, FGF9, RAB3GAP1, INSL6, PTS, MRPL20, MEST, PROP1, SLC30A3, TBX18, GLIS3, AZU1, UTP23, CALML6, CCDC190, RICTOR, TMEM256, ARL6IP4, ZCCHC4, HCRTR2, CUEDC2, BMPR2, OGN, XPOT, SPCS2, ARPC3, QTRT1, STK25, CDH9, AVP, TMEM259, KIF15, GPR161, RHOD, SLC25A4, TUFM, KCTD11, GBF1, NCF1, KRABD2, GABRD, BORCS7, SLC9B1, CRYL1, RNF138, SIPA1, HPS3, PLPPR1, CDCA4, EIF5A, XPO4, COPS6, OARD1, IDE, PKD1, ANKRD9, ORC4, TUT4, STAG1, UMPS, KIF3A, TALDO1, POLR1A, FIBCD1, ANKRD11, IL21R, MAP4K5, YEATS2, LGALS12, FAM219B, TNRC6B, RABGAP1L, KLF16, ZBTB7A, CSN2, LGSN, SLC52A2, ATP8B3, RSPH1, TMEM121, CIMAP1A, IGF2BP2, FZD3, KRT5, UEVLD, DDR2, ARCN1, CLTB, ANTXR1, RFPL4A, TM4SF19, EVI2A, CLPTM1L, USP35, ATXN7, BICC1, ACAP3, ABHD17A, ZCCHC10, EXOC2, CUX1, EVI2B, PWWP2B, E4F1, CSNK1G2, DNAJC14, PSMD13, AHNAK2, LTBP3, PEBP1, FAM111B, VSTM2A, MOS, SERPINB10, MRPL50, OAZ3, FDXR, NDUFS6, LGALS2, RSPRY1, SENP7, INO80, IL4R, CREM, SS18L2, NSD2, ALKBH8, PALS1, NOSIP, PLEKHO2, RAB39A, GNA15, TRUB2, TMEM134, MAMDC4, SLBP, DYNC2I2, SBNO2, CD274, KLHL1, FAAP20, NPFF, GPR155, OAS2, CHRNA4, SKIDA1, TMEM88, ZMYND19, GSPT1, MXRA8, ZBTB46, CD68, LANCL2, TAFA5, CXCR5, DYNLT2B, TUSC3, TREM1, DLG2, RPGRIP1, RAB38, ADAD1, KANK4, SNX14, MICU2, CARD6, RHEBL1, EDAR, PPP1CB, P2RX7, UQCC5, NDUFS3, TSSC4, SCRN3, ANXA6, PRRG2, SLC25A51, ST3GAL5, SEC24A, ARHGAP20, TERT, CMTM2, CCT8L2, CDADC1, TNFRSF11A, BAG2, TTLL4, CUBN, TMEM116, UNK, GPX7, VPS37B, FDPS, EHF, ARL8A, U2AF2, SCGB1C1, NTAQ1, SH2D1B, ANAPC2, EFEMP1, PSME3IP1, ASAP2, HES7, TXNDC11, KCNQ1, RAD9A, ATP1B2, CC2D1B, EIF4EBP3, AP4M1, USP34, FAM135A, ZNF317, PEMT, FAM168B, PRKAA1, ANO9, TPRN, KIZ, GABRA5, GRK5, SENP6, TREML1, APC2, BOK, ZDHHC2, CAD, SNUPN, PDE6B, PIP4P2, GTF3C1, CCSER1, DEFB134, TREM2, CUL5, UVSSA, LYSMD4, S1PR5, CDKN2C, CALD1, RBPMS, EXOSC3, MKLN1, NCAM2, HCN2, LHFPL5, THPO, CFAP161, SFTPD, BFSP1, ERICH4, FASTK, FLYWCH2, PDE10A, ZGPAT, CHID1, LRRC71, KIF11, CCDC127, BICD2, PLGRKT, ZNF831, TEX10, LRRC41, MAB21L1, PERP, EPHX3, JMJD1C, TRPM7, FAM167A, REEP6, FGFR4, ATL1, CSTA, SPDEF, SYCE3, ZC3H6, TNFRSF6B, UIMC1, SMOX, ZNF25, CCDC138, CRPPA, TMEM52, RFX3, CAMK1, MYBPC2, CFAP144, WBP4, CFAP57, SCN1A, STK36, TXNRD2, USP37, SMC1B, RBPMS2, NUDT6, GUCY1A2, MYH10, AKR1D1, FCGRT, HMGCR, KBTBD7, SIN3A, PPDPF, RANBP6, DENND4B, TIMM17A, PAFAH1B3, BLTP3B, CCDC171, EPS15L1, KIAA0513, IL6, ZBTB47, OAS1, NELFA, EMC10, RCN3, MAPK8IP2, NISCH, ZKSCAN1, ACADVL, MAPKAPK5, UQCRH, CRYM, NFXL1, ATG5, SLC8B1, PKD2, SET, RAF1, CENATAC, CHD3, LDLRAD4, MIDN, ZDHHC20, FAF2, SLC26A8, HSF5, ECM2, CREB3L2, KIT, WBP2, MRPL36, RBM46, MAPK12, ATXN2L, RPRD1A, BRPF1, ARRDC1, GNAL, POLR2E, SLC4A2, NRXN1, ARHGAP45, CD14, DCAF10, ATXN7L3, TSPO2, SSTR3, YBX2, MBD1, NKTR, DGCR8, NSUN4, VPS16, GABARAP, SVOPL, SETDB2, PIAS1, IL36R, WDR36, SYNJ2BP, NOL10, SYT12, SAMHD1, CATSPERT, PDSS2, PLA2G12B, EHBP1, PANK2, DVL2, SLC44A5, SSNA1, PRR13, OSBPL8, ADCK2, MOB3A, PUS10, NOC2L, MUC6, ASIC3, CARMIL2, SCFD1, TRMT2A, DIS3L2, SLC25A40, TSPAN1, ZNF619, RPAP2, DMXL2, GAK, GAS6, SV2B, PPM1A, ATOSA, HDAC1, TMEM240, GLYATL2, HLTF, LIN9, TEX9, IPO9, VWA1, PLEKHB1, EXOC3L4, CMTM1, SGPP1, SFT2D1, LEF1, ZBTB35, RAD51B, ATOH8, PKN3, VPS8, LSP1, SAMD10, FAM89B, KMT2C, CPB2, SCAMP5, GGT5, SLC25A46, CRTC1, KSR1, HELLS, RAD50, CD53, MNS1, PSMA1, UNC79, NUCKS1, PKMYT1, NEIL1, MYPN, MRPS6, FPGS, RASSF7, PLD4, KCNQ2, HID1, ELP5, IFT81, PRSS27, MEIKIN, TADA3, TMEM126A, TRIP13, CROCC2, WDR83, SBF2, ERP44, UPK2, GPR37L1, FOXR1, PHKB, DDX28, LRRC56, SELENOP, KITLG, SLC39A4, FBXO11, SLC25A26, SDE2, ZFYVE9, SPAG16, PRSS57, DLL3, AQP11, FAM162A, FAM171A2, CMC1, DNAJC19, KBTBD4, ANKRD17, WDR5B, MAPK3, JOSD2, PLLP, PIAS4, TMCC1, ANAPC4, NKX2-1, ATF7, ACTR1A, SPOPL, BARX2, FBLN5, CFAP100, PLCG2, IZUMO4, RELA, HSPD1, SKI, NDOR1, COL20A1, CBLB, SDR9C7, HSPA4, CORO1B, NKX3-1, DOCK9, LMBR1L, STXBP4, RPS9, NOTCH1, MASTL, STARD4, CALU, TRAF4, BCO2, CERS3, KATNAL1, CATIP, SF3A2, MTMR14, FLNC, KLF9, MAST2, BET1L, TRIQK, RSF1, ZNF524, SHISA4, RCL1, ARFGAP1, NT5DC2, MICU3, DOT1L, CREB3L3, PIGK, SPG7, GDF11, CLDN7, LY6K, SUMF1, AQP7, PARD6A, SIGLEC15, LIME1, TYW5, PTPRCAP, WBP1L, ZCCHC14, RBL1, COL24A1, DCN, GATD1, SSU72, DUSP8, SLC49A3, GYG1, PUM2, CLCN2, ZNRD2, FBXO39, HEPHL1, ABCA7, FGF2, MRPS25, HOXC11, CDK9, TARBP2, C1QTNF4, RNF224, SPMIP9, OTOP2, MED17, LRSAM1, ATR, GCSAML, MRPS26, WDPCP, LENG1, TRAPPC1, ARAP2, TTC16, SDHAF4, SPI1, CDKN2B, POMP, COX5A, ARL2BP, ADAMTS17, BRICD5, EIF4G3, ARHGEF15, KCTD21, GNPNAT1, LRIG1, SLC39A14, TP53, ZNF581, ATP5ME, CXCR1, UNC5CL, BCL9L, AFG2A, LURAP1, SFMBT1, PAPPA2, CXCL8, EXT2, DUSP7, OMD, EBF4, ZNF215, CTBP2, OGG1, DENND1B, CFLAR, TTC23, ASB16, FNBP1L, SNX27, ADORA1, CDC42BPG, TRA2B, FAM13B, GMDS, SOX15, HADH, ADAMTSL3, CDC25C, DCAF1, LNX2, GPX3, AGBL4, SUDS3, PRKG2, INPP5A, PDE5A, TAOK3, CFD, NLRP6, ATXN2, CYFIP1, LYST, MROH1, POLI, MGA, FOXC1, ATG2A, ITPR1, EBNA1BP2, DTX2, DUSP22, ZDHHC12, ADCY10, GPBP1, FRMD8, ATP2A1, ADSS2, TMEM232, SP3, KRT74, BMP5, ADAM10, PPA2, KPNA1, BST1, KLF15, RUFY4, MC2R, CHCHD7, FBLN7, MCC, CLDN14, CDKN2D, VEGFA, CAMK2N2, GAN, PCBP1, HTRA4, PLEKHJ1, CAMKK2, CLUL1, DICER1, ALG3, BICDL2, HSD17B7, NR5A1, UBR1, DAPP1, ITGB4, THOC7, PSD, RNF11, TNIP1, LEMD3, RALY, UNC50, TNFAIP2, HYCC2, FAM131A, SLC4A1, KLHL26, RASGEF1B, DBNL, POLD1, CTSV, ATP5F1B, ZDHHC17, CDKL2, TUT7, PLPPR5, ADH1C, RIOK3, BRIP1, GJB2, PDS5B, GNAZ, CDK5, AP1M2, BRD3, SYN2, AADACL4, ADM2, SH3GL3, SPON2, RAPGEF1, AKAP8, PPP6R2, TREML2, BTBD2, BAG1, CSTF3, TBC1D12, MTMR4, TCF12, ACBD5, DGAT1, RPS25, RCN2, BSG, GNAQ, SLC9A9, DENR, CNTROB, MEX3D, NEU3, PIK3C2A, OPRL1, HOXC9, YME1L1, CTC1, CATSPERB, CUL3, TOX, CAMLG, KDM3A, STK11, PEAR1, AMH, IRF4, PNPLA2, CDK13, GGT1, SHCBP1, ZNF280B, SORBS3, TMT1B, LCNL1, RASGRP2, TH, SAT2, TNP2, STK39, ATRNL1, MIB2, TRH, GNA14, NR1H3, CTBP1, ATP13A3, CDHR5, RAB6A, DEPDC1, FBXO16, ERP29, AGXT, SLC41A1, RNPEP, IL13, UPF3A, PNKD, PPP2R5E, GARIN5A, DNASE1L2, DNAJB8, ADAM32, NDUFS7, NAP1L5, PTRH1, RELCH, KCNAB3, MGLL, FLOT2, KTI12, AURKAIP1, GHR, NDUFA2, MANF, N4BP2L1, GPS2, FAM53C, FSIP1, ZG16B, TRAPPC8, TTC33, GPR52, SH3TC2, PGRMC2, CIMAP1B, TCEA2, SLC35A4, GJD3, TM6SF1, RPL14, FOXI3, YTHDF1, SLTM, B3GAT1, IL2RB, TBX21, RNPC3, TOM1L1, IFITM10, SLC14A1, TNK1, SGSM3, SFXN2, INTS11, TMEM59L, EED, CBFA2T2, CLNS1A, SLC2A5, TSG101, PSMC3, NFKB1, GUCD1, VSTM5, TENM3, MKNK2, PRKACB, LARP4, EPDR1, SPEM1, PPHLN1, SLC17A4, FGF22, ARHGAP19, PRM3, FRAT2, EFCAB3, RAB26, SARNP, LCORL, TSPAN32, SV2A, FAM13A, CABP4, PTPRK, PHRF1, ZNF512B, POLK, PLEKHA1, UCKL1, CEP295, SLC9C2, BIRC7, FAM186A, MINDY2, IRF7, LRRC28, HOXC10, CIMIP2A, DHH, DDHD1, EHBP1L1, TANGO2, UCK1, OTOP3, SHBG, TBK1, OPN1SW, PDCD6, GRIN2C, EIF4G1, RC3H1, LIMS1, HS3ST2, AMHR2, TMCO6, MRPL45, MTAP, PIF1, GPR132, LMF2, UBASH3A, ABLIM3, NKX2-2, RCOR1, SH2B2, SDHA, ZNF3, DNM2, MMP17, VPS13A, CMIP, ZNF784, BRAF, HOXC5, ALX4, GLMN, MSRB3, PRR12, ABL1, QRFP, SYT10, CUL2, GNRH2, THBS1, TBX6, ZNF451, DNAJC12, TPD52L2, PCTP, KCNH5, CPT1B, TAF1D, ANXA10, PLXNB2, SPTAN1, EIF4A1, CIC, HAO1, FKBP5, MYBPC3, PTBP1, PLCL1, MICAL3, BFAR, ZNF777, RNH1, ETF1, ASPDH, PCGF3, KDR, SLC37A1, GTF2IRD1, REXO1, GLI3, GFI1, NCOA1, GLIS1, GALNT12, FBXL17, RASGRF2, SFSWAP, SUGCT, BTBD16, RASD1, SCAF11, PCSK4, ECE2, AMER3, TMEM107, TNFSF13, LARP7, KPNA6, RARA, RGS3, GPX4, KMT2A, CNPY4, KLHL20, EFNA2, R3HDM4, NCAPH2, MRPL9, RAB2B, WRAP53, ZNF280D, LRRC4B, CHN2, PPCDC, FAM222B, GNPAT, GRK2, NFX1, OSBPL5, TNNI2, PCNX3, TLNRD1, KNTC1, CIRBP, CDHR3, ATP6V1C2, OGFOD2, IL5, CREBZF, HLF, PDE7B, SUFU, TNFSF12, IDUA, COL6A2, PLD5, TFPT, WDR89, CNOT3, NELL2, ADAM9, TMC4, DGKQ, NRIP1, KCTD5, RPL37, DARS2, SKAP2, PPP1R8, SLC71A2, CTCF, BCR, CEP76, EIF2S1, LRIF1, SERPINC1, ALOXE3, PSMG2, SOCS2, RANBP1, KCNK7, TMEM129, CCDC136, SOCS1, C3, TMEM175, GAB2, AIP, CHADL, TRAM1, DMAC2, ABHD16B, ALDH1A2, ALOX15B, CDK14, CACNG5, TRIP10, SUCNR1, MAN1A2, BNC1, C1QTNF12, DUS2, TIPRL, NSD1, SAP130, CYLC2, S1PR4, MSH3, PPP3CC, SP1, DENND6B, SWI5, PRPF38A, DLEU7, SLC5A8, ISG15, P4HA1, TMEM64, DAZAP1, SF1, WASHC3, IFT46, ALDH2, BMP2K, GLRA3, ARVCF, TBXT, TRAPPC4, TRIM24, LHX8, EGLN1, CNOT9, FBN1, SPP1, STMN3, AKR1C3, HSPA6, CARNS1, NFYA, FGFR3, MTFR2, SAMD11, ATG16L1, CPXM1, RPS13, ORC1, CELF3, SH3BP1, NCOR2, FGFRL1, SGCZ, SRMS, CDC16, HIP1R, CPNE9, RPH3A, BAZ2A, HOXC12, EID2, SLC68A1, CCDC28B, FPGT, TMEM126B, SLC34A3, CSRP1, CEP57L1, INO80E, NECAB3, CAMK4, RNF180, NFATC3, DCUN1D5, TMEM38B, NR6A1, DNAJC1, GABRG3, RNF126, ZDHHC8, DEDD2, POU2F1, NLGN2, CTF1, DENND2A, IRF2BP2, FAM13C, CHRD, TECPR2, AGMO, RIC8A, CXCR2, PSMC6, ATAD2, LRRIQ3, EFNB3, MKRN2OS, INTS7, GJB6, SLC35D4, NIBAN2, GTF3C3, EGF, UNC13D, SLAMF1, NPBWR2, NAA25, ANKRD45, PRKAG1, FAM76A, EFCAB13, UBE2D4, PYURF, HIPK3, PDGFD, NDST1, SKOR1, RNF43, DDX46, EIF3I, POLR2M, IGF2, SRBD1, IFI44L, POU2F2, ELOVL6, ACSF3, CELF5, CHRNB1, NR2C2, COLEC12, CHMP5, KEAP1, KRT1, WNT7B, HEPACAM2, DYRK1A, HJV, PRDX6, HMGA2, ACD, CFAP97, GALK1, GRM2, MPHOSPH9, PRPF18, UBE2D1, ZCCHC9, SSBP2, AHRR, ATG4D, SCGN, SNRPD3, MAFF, NR3C1, FAM193A, MAEL, GUCY2D, PTK6, PNPLA7, GGA1, MAEA, SIM1, SYT8, ST7L, CENPP, PLCXD3, ACADL, CCDC106, FLT3LG, RPL7, H3-3B, ZNF142, LKAAEAR1, PCSK6, KPNA3, SLC5A6, PLSCR3, TXNDC12, EIF2S2, ANO4, BCL11A, CIZ1, SPRTN, EPS8L2, MRPS24, TSPAN4, HIRIP3, SENP8, CCDC83, HERC3, KIF25, GPHB5, SH2D3C, RSRC2, ADSL, PPP2R2A, CP, ATG4B, SLC37A4, TUBGCP2, RNASEH2B, GPN3, SRC, ZNF189, ITGA2B, MED6, PPP1CA, ADRA1D, RNF125, PCBP2, SLC9A3, ZC3H7A, FGF11, CSN1S1, PCSK2, DMXL1, CCDC7, PEX2, CPTP, AFDN, TSGA13, HERC5, DLG4, PLPPR3, HAUS3, MAN2C1, PPIP5K2, MANEA, FARP2, NOTCH3, CRTC2, HCAR1, TMEM210, PITPNM2, PKP3, MKRN2, CLIC6, CPED1, DPEP2, COPG2, SLC9C1, CFAP74, ITCH, SPINK4, TMEM278, H3-3A, SNED1, ARHGEF4, VPS13B, SLC39A13, POC5, NEURL4, PAQR4, DNAJB14, BOP1, GNAO1, SFT2D2, ADAMTSL5, VEGFC, HERC1, KRT72, ZNF664, NPC1, RPL26, HOXC4, DNAJC5, TIMM50, LARP1B, SMAD7, PER1, OTX1, SCYL1, FASTKD5, SNAPC3, KRI1, MBD2, TRDMT1, SLC46A3, RTEL1, ZC3H8, SLC9A8, TNS1, TOR2A, HERC4, RAB29, GALNT11, PUSL1, SPIB, INTS2, SLC13A5, RNF24, MIOX, RPS6KB2, RNF6, RTN4R, ZNF746, NDUFB2, SIRT3, ORMDL2, MTREX, SCRT1, CTNNA1, GARIN1B, HILPDA, MTHFD2L, CNN2, MORF4L1, CEND1, TBC1D2B, ODF4, POLR2A, DVL1, TMEM39B, RAD54L, GKAP1, KLHL2, RIPOR1, ATRAID, SENP3, XRRA1, TRMT11, CTDNEP1, RFX7, USP40, ANAPC7, RANGAP1, DTL, POPDC3, IL17REL, RPS11, PSMB1, PHYHIPL, MAD2L1, NT5E, PRKAB2, SPRED1, KIFAP3, CMTM4, ARID1B, PIK3R3, UBE2J2, HOXC6, AP4E1, ERCC6L2, ANKRD65, CALR3, G3BP2, KCNH2, ZCCHC7, FADS6, SLIT2, MTCH2, EGFL7, TNFAIP8, LGR5, TXLNA, MEX3B, ABCB8, ACVR2A, PLK5, GRHPR, ATP6V1D, NELFB, ATAD1, CORIN, DLK1, RALGAPA1, SH3GLB1, RLN2, CCDC152, RDH5, TCP11L2, ZC3H13, ZER1, AGTPBP1, COPB1, RNPS1, IDH3B, PHTF2, SLC25A35, CIBAR2, CAMTA1, MRPL39, TBX19, MLLT6, DLGAP5, GAREM1, DBF4, MCM7, SLC44A2, BEND7, NBEA, IFITM5, SPPL2A, BRMS1L, DOCK3, UBXN7, TSHB, G2E3, CEP72, ATP5F1D, CNTLN, MAP1LC3B, AP3D1, KALRN, TMEM117, MGAT4C, KIFBP, BLOC1S1, RASA3, ZNF133, SPDYA, CEP170B, KLHDC7B, ELOB, ILF3, CCDC62, FIZ1, DEAF1, CABIN1, KDM4C, TNFSF9, CARMIL1, TIA1, ME1, CDC6, OCA2, SCNN1D, BCL7C, PLA2G2D, CHD8, PCCB, FLYWCH1, MIMS1, DPH7, NPHP1, ZFC3H1, FBXL19, USP15, BORCS6, FAM180B, DTX4, USO1, RPLP2, NAA38, PTPRA, MED13L, USH1G, MGAT4A, ARHGAP26, ATAD3A, AGBL3, PGGHG, ATP8B4, AGRN, PAX3, ZC3H7B, XAF1, GAMT, TMEM192, COP1, LCK, B4GALNT4, TMUB2, KLF3, MADD, RGS19, POLRMT, GMEB2, KLF2, NCLN, MLLT10, TLCD3B, TMEM184B, EVI5, TOX4, RNF208, COG2, CDH18, MRPL41, AP2A2, ALDOA, ACAP1, HRAS, DNM1, GTF2I, NID1, MAP6D1, TUBGCP6, IPPK, NOS3, ARL3, FRAT1, GPATCH8, ORAI3, EXOC3, PBRM1, FBXO4, CCNL2, RABEP2, CLEC16A, HTRA1, MAGI2, RIIAD1, POMGNT1, ZCRB1, EBPL, CA10, GPR108, TOP2A, MAN2B2, ACOT12, ARHGAP15, PTPMT1, CFAP157, PSMD2, CEP192, PLEKHN1, HELQ, APOBEC2, CXXC1, ARPIN, CCDC89, MED16, KDM2A, CPSF1, TTBK2, GATA2, PLAAT5, GFOD2, HOXC13, PRSS22, SMTNL2, ZXDC, SLC11A1, SCAMP2, TMCO5A, NEK8, MBOAT7, AGPAT2, TULP4, ATXN7L1, RAPSN, PAN3, GSK3A, ATF1, CLDN10, SLC25A37, VIL1, UPB1, STAB1, DZANK1, RNF25, MTRF1, SOX18, SLC25A22, CLCF1, FSIP2, MEN1, MAP3K11, KMT2D, NDUFA3, KRT71, PEX13, CHAF1B, SIGIRR, ITGA7, SCAPER, TRAF7, FLT1, COMMD4, PRPF31, ADCK5, WDR83OS, CD247, ATP2A2, TEX264, TSPAN2, IRX4, CERT1, SLC35G6, SRPK1, TXNIP, ELANE, PRKCA, NAV1, IK, CAB39L, EGR1, P2RX4, CELF1, MPDU1, PERM1, TBC1D10C, GPR157, ARFRP1, IL33, TAF6, AFF4, LAMTOR3, CPLX1, MSL2, PLA2G5, SCAMP4, GSK3B, GRIN3B, CD84, UPF2, ABCA3, SYNCRIP, SLC41A3, FXN, CDC42EP1, MSH6, SUSD2, LEAP2, DRAM2, TMEM203, ZNF596, GARIN2, MBLAC1, ADAM19, ARID5B, HERC6, MLST8, ANK2, SEC22C, LMNTD2, CLN3, EDF1, PCYOX1, NDN, MAP2K2, NF1, FMN2, BTF3L4, OXT, NQO2, DYNLL2, NPEPPS, MIX23, WNT2B, FXR2, GDF9, SH2D3A, GMPR, PTGES3, SPAG6, MAGEL2, CD81, TBKBP1, TMEM80, MAVS, HPSE2, ENDOV, KLHL17, CYP17A1, EEF1A2, PLAG1, GOT1, B3GNT8, DTWD1, ODAD2, ZC3H14, AURKB, DLG1, NRDC, TNNT2, MPC2, AASDHPPT, SRA1, XRN1, CRACDL, BLTP1, SETD1A, GDPD3, PTPN9, GARIN1A, NRG2, SKAP1, PPP4C, EPN1, VAMP2, EXD3, TNNI1, MARCKSL1, POLR3B, PYGM, CMTM3, POLR2H, TRAF3, STXBP5L, ARHGAP18, CD70, EXOC6B, ZNF354A, INSM2, ANO5, MAN2B1, RSPH14, OXCT1, THAP4, IMP3, HOXC8, BRD10, MED13, KBTBD3, ARID2, TXNRD3, DMRTA2, MYO3B, TMEM87B, REEP2, LATS2, TBP, SUPT16H, PLA2G4A, ZFYVE28, TRPC6, DRAM1, EMC2, FBXL15, SANBR, CTDSP1, STYX, OMG, KDM3B, PAPSS2, SOX30, YTHDC1, KIDINS220, DYNC2H1, RRN3, ZPBP, PTDSS2, TEX12, MAP4K2, PICALM, GATAD2B, STX12, BRAP, TIPE3, TMEM234, CD63, ZBTB4

Column: 41598_2024_76573_MOESM1_ESM.xlsx-S12-Unnamed_5
Genes (134): HLTF, FLT1, USP37, POLR3B, CEP295, CERT1, GARIN5A, HSF5, LEAP2, BIRC7, GLIS1, KITLG, PLAAT5, NIBAN2, DCDC2B, TIPRL, PLEKHB1, RPAP2, NPBWR2, COPG2, SLC41A1, VEGFA, MED17, CNOT9, VIL1, TARBP2, ARHGAP15, ARHGAP26, TAF1D, RNF43, KCNQ2, DMXL2, ZGPAT, ABLIM3, ADRA1D, RUFY4, RGS19, DLGAP5, HTRA1, PCBP2, JOSD2, BNC1, RAB29, PNKD, PDGFD, FGF9, PTK6, RAB6A, NR2C2, TNS1, STMN3, AFF4, EIF3I, EPDR1, PRKACB, OMG, GNAQ, CXCR1, IQCC, KDR, SMOX, DIS3L2, POLK, HPS3, GAK, LRSAM1, TMEM234, TXLNA, CHADL, SAMD10, PRPF6, LGALS12, MYBPC2, CPLX1, FGFRL1, DNAJC1, POLD1, KALRN, TBXT, EEF1A2, DNAJC5, CATSPERB, VSTM5, ASPDH, PDE10A, MARCKSL1, COL24A1, NT5E, TOX, MAP3K12, ORC4, IDUA, EPS15L1, AMHR2, NUCKS1, RNF213, YTHDF1, UCKL1, TCEA2, SLC46A3, SFT2D1, LEF1, KPNA6, HMGCR, SLC11A1, GDF9, UBR1, ZNF142, HEPACAM2, REEP6, TCP11L2, NF1, ATF7, LCK, COLEC12, HDAC1, EVI2B, RTEL1, PCSK4, GLMN, ZBTB46, SUMF1, MTMR4, TPD52L2, APC2, GMDS, OPRL1, STK36, CXCR2, POMP, PLCD4, BMP5, TCF12, DGKQ
